Paper: PMC12515665
Gene lists read by software from the paper's tables and supplementary files (Rummagene). Names were converted to human gene symbols, whatever the organism studied; row order is not kept.

Column: fsysb-05-1649758.nxml-TABLE_2-Gene
Genes (20): CDK1, AURKB, PRKCA, CHEK1, BCL2, EGFR, MTOR, MAPK1, PIK3CA, ERBB4, PRKCB, MYC, JAK2, MAPK8, KRAS, LCK, TOP2A, SRC, TNF, ITGA4

Column: fsysb-05-1649758.nxml-TABLE_3-GETGENE-AI_top_genes
Genes (15): MYC, TNF, AURKB, JAK2, KRAS, MAPK8, SRC, LCK, CDK1, MAPK1, MTOR, PRKCA, PIK3CA, TOP2A, EGFR

Column: fsysb-05-1649758.nxml-TABLE_3-STRING_top_genes
Genes (15): KRAS, BCL2, CDKN1A, NFKB1, SRC, PIK3CA, PTEN, STAT3, TP53, AKT1, MTOR, CCND1, HRAS, EGFR, CDKN2A

Column: fsysb-05-1649758.nxml-TABLE_3-GEO2R_top_genes
Genes (15): CPA2, IAPP, ERP27, PLA2G1B, CELA2A, GP2, CUZD1, ALB, CTRC, CEL, CELA2B, CLPS, PNLIPRP2, PNLIPRP1, SERPINI2

Column: fsysb-05-1649758.nxml-TABLE_4-Gene
Genes (20): TOP2A, MAPK1, RRM2, RET, TERT, MYC, SRC, EGFR, MSLN, JAK2, MET, NTRK1, PDCD1, PIK3CA, EGF, CDK1, MTOR, KRAS, PTGS2, AKT1

Column: fsysb-05-1649758.nxml-TABLE_5-Gene
Genes (7): LCK, PIK3CA, ITGA4, PRKCB, KCNA1, MAPK8, PRKCA
